Paper: PMC8917760
Gene lists read by software from the paper's tables and supplementary files (Rummagene). Names were converted to human gene symbols, whatever the organism studied; row order is not kept.

Column: 13287_2022_Article_2776.nxml--Gene
Caption: with diluted secondary antibodies for 30 min at room temperature. Nuclei were stained with 4′,6-diamidino-**2**  Antibodies used for immunohistochemistryKi67ALBAFPHNF4ACK7CK19MRP2CYP3A4
Genes (16): KRT19, CYP1A2, CPS1, UBC, OTC, KRT7, CYP3A4, PROM1, AFP, ALB, CYP2C9, COL1A1, CYP2B6, ACTA1, SOX9, SERPINA1

Column: 13287_2022_Article_2776.nxml--Antibody
Caption: with diluted secondary antibodies for 30 min at room temperature. Nuclei were stained with 4′,6-diamidino-**2**  Antibodies used for immunohistochemistryKi67ALBAFPHNF4ACK7CK19MRP2CYP3A4
Genes (6): CYP3A4, ALB, KRT19, HNF4A, KRT7, AFP
